Gene lists read by software from the paper's tables and supplementary files (Rummagene). Names were converted to human gene symbols, whatever the organism studied; row order is not kept.

Genes (151): UBA2, ATP1B1, CDK6, FUT1, VPS18, TXNDC11, MRE11, DNAJC1, MOXD1, EMSY, HPS4, GADD45GIP1, LACTB2, HADHA, DNAI4, PNPLA8, LPP, METTL9, CDT1, UBE2O, HMGCR, GTF2E2, DSCC1, TIAL1, TSNARE1, NEMF, BICC1, CCT3, SLC27A4, NDUFV1, THSD4, TRIM71, WDR36, ORC1, RPL6, DMRT2, DUSP12, RBM7, DUSP23, MED13L, SLC35B4, ERCC5, UPF1, SEC14L2, ALK, HADHB, PHB2, C9orf78, RPRD1A, GTPBP1, ZNF622, EXOSC6, SKI, TDRD9, SERBP1, UQCRFS1, PAK1IP1, FRMD5, MDN1, SNX13, PRRC1, ABCF1, SMPD1, YLPM1, INTS9, CSRNP3, EIF4E2, DOHH, TRAPPC11, GLG1, MICU1, APH1A, NCLN, AFTPH, UBE2S, CCDC43, EPB41L2, IFT54, UTP15, SRP72, GLRX5, VPS45, SLC32A1, LUC7L3, TENT2, MVB12B, ST7, FKBP8, MPRIP, RANBP1, MLST8, TRMT13, DAG1, PSMA5, TBC1D8, TAF5, PYM1, PIK3C3, TRAF6, SYMPK, KLHDC10, NIT2, RABAC1, PDCD10, PXK, POLR1B, SYNGR1, CDO1, RIT1, TXN2, RTRAF, INTS7, NSUN4, SLC35F4, HSPBP1, BOP1, CRTAP, KRI1, PHRF1, GIT2, DDX42, UGGT1, ZNF318, PATL1, PMM1, DNAJC2, PPRC1, GNPDA1, C7orf25, GGA1, RO60, FAN1, FRMD4A, TBC1D16, CDC40, ALG5, BCAP31, CHEK2, YARS1, KIF18A, JPH3, IDH3G, MYG1, AMD1, RFC1, FBXL6, GUF1, NXF1, USP14, RNASEH2A, NOA1
Column: 12864_2024_11058_MOESM2_ESM.xlsx-S12-Unnamed_8

Paper: PMC11585952
